Gene lists read by software from the paper's tables and supplementary files (Rummagene). Names were converted to human gene symbols, whatever the organism studied; row order is not kept.

Genes (15): ADM, ADORA2A, CCL2, CXCR4, EPO, FLT1, GAPDH, MMP13, MMP2, MMP7, MMP8, MMP9, SERPINE1, STAT4, VEGFA
Column: v1.xml-Table_2-Target_genes

Paper: PMC3863645
